Paper: PMC7226296
Gene lists read by software from the paper's tables and supplementary files (Rummagene). Names were converted to human gene symbols, whatever the organism studied; row order is not kept.

Column: cancers-12-01031.nxml--Enzyme
Genes (12): KMT2B, SETD7, KDM6A, JMJD1C, KDM6B, DNMT1, MTRR, SETD6, DNMT3A, KDM1A, SUZ12, KDM4B

Column: cancers-12-01031.nxml--Proteomics_Histones_and_Histone-Associated_Proteins
Genes (8): H1-0, CBX5, BZW1, HPF1, HP1BP3, HAT1, HDAC3, H2AZ1

Column: cancers-12-01031.nxml--Proteomics_Transcription_Factors
Genes (11): TOP1, STAT1, STAT6, CNOT9, ETS1, RALY, LARP7, SUB1, SMARCD2, CSRP1, MATR3
